Paper: PMC9184475
Source: Rummagene, which extracts columns of genes from supplementary tables. Genes are given as human symbols even where the study used another organism, and not in the table's order.

Column: 41467_2022_30921_MOESM7_ESM.xlsx-inguinal-GENE
Caption: the largest numbers observed for inguinal hernia and the two combined groups (Supplementary Data **4**)  Supplementary Data 4
Genes (114): CCDC73, ADAMTS6, SLC17A3, H2BC4, OR12D3, CDSN, VWA7, MIA3, H2BC13, ZFP57, ADAMTS16, BTN2A1, SEMA3A, H1-5, EFEMP1, BTN1A1, EYA4, H2BC15, UBE2W, ASH1L, VARS1, OR2B2, ZKSCAN3, ZSCAN16, SLC17A2, EBF2, SCAND3, CDHR4, PNPT1, ADCY3, MECOM, ZKSCAN4, KCTD9, TNXB, CDCA2, STAU2, HFE, CARMIL1, BNC2, CLIC1, HLA-B, PLAC1, BTN3A2, CIMIP7, HIBADH, JMJD1C, WT1, H1-1, LYPLAL1, ERC2, POM121L2, SLC17A1, ADAMTSL3, ZKSCAN8, AAGAB, TGFB2, ZSCAN12, PRRG4, ELN, ZSCAN31, PGBD1, SFTA2, ZNF322, RXFP2, JPT2, TRIM39, HMGN4, TRIM26, CCDC71, ATF6B, POU5F1, RREB1, C6orf15, LSM2, IHO1, CRAMP1, THBS2, TSBP1, MSH5, LTBP4, MYBPC3, EIF3M, SRPX, TRIM27, IFT140, TMEM204, ZNF165, PITX1, GNRH1, THADA, CRISPLD2, AIG1, DOCK5, BSN, HLA-DRA, TRIM38, TRIM31, ZSCAN9, SMAD3, H3C12, IL17RD, MOV10, NRBF2, COL8A1, MAPK8IP3, MCC, BTN3A3, OR5V1, DHODH, ABT1, HMGA2, PSORS1C1, MSRB3, SLC17A4

Column: 41467_2022_30921_MOESM7_ESM.xlsx-inguinal-SYMBOL
Caption: the largest numbers observed for inguinal hernia and the two combined groups (Supplementary Data **4**)  Supplementary Data 4
Genes (120): ADAMTS6, ZSCAN16, H2BC15, TRIM38, AAGAB, C6orf15, SRPX, MOV10, AIG1, MAPK8IP3, SCAND3, OR5V1, ADAMTS16, BTN3A3, THADA, PGBD1, THBS2, LYPLAL1, CCDC73, MCC, H4C1, TSPAN7, ELN, JMJD1C, CARMIL1, TGFB2, IHO1, PSORS1C1, BSN, CDSN, EIF3M, MSRB3, PPP4R3B, RREB1, UBE2W, ZNF322, SLC17A4, H4C13, TNXB, BTN3A2, CDCA2, PITX1, SMAD3, CIMIP7, BTN2A1, OR2B2, H1-5, CRISPLD2, HMGA2, LTBP4, HFE, POM121L2, H2BC13, ADAMTSL3, HMGN4, ZKSCAN4, ATF6B, MSH5, ZSCAN9, IFT140, SLC17A1, ZNF165, BTN1A1, TRIM26, HIBADH, DHODH, HLA-DRA, EYA4, CCDC71, DOCK5, LSM2, PRRG4, ADCY3, EBF2, HLA-B, H3C11, ABT1, SLC17A2, H2AC14, SLC17A3, ZSCAN31, SFTA2, KCTD9, COL8A1, PNPT1, ZFP57, TRIM31, ASH1L, MECOM, TRIM39, POU5F1, ZSCAN12, WT1, CDHR4, SEMA3A, OR12D3, H3C12, MIA3, GNRH1, VWA7, TRIM27, RXFP2, BNC2, H1-1, CLIC1, TMEM204, IL17RD, TSBP1, H3C3, STAU2, H2AC16, NRBF2, CRAMP1, PLAC1, ERC2, MYBPC3, ZKSCAN3, ZKSCAN8, EFEMP1, VARS1

Column: 41467_2022_30921_MOESM7_ESM.xlsx-diaphragmatic-GENE
Caption: the largest numbers observed for inguinal hernia and the two combined groups (Supplementary Data **4**)  Supplementary Data 4
Genes (25): HLA-B, H2BC15, BTN3A2, TMEM59L, PRDM6, BTN2A1, OR2B2, ELN, H1-5, HLA-C, CRTC1, OR2J1, HMGN4, PINX1, BTN1A1, WT1, SOX7, KLHL26, UQCC1, CEP250, CALD1, SLC17A3, GDF5, ZNF322, DUSP6

Column: 41467_2022_30921_MOESM7_ESM.xlsx-diaphragmatic-SYMBOL
Caption: the largest numbers observed for inguinal hernia and the two combined groups (Supplementary Data **4**)  Supplementary Data 4
Genes (27): ELN, ZNF322, GDF5, CEP250, TMEM59L, CRTC1, UQCC1, OR2B2, BTN1A1, SOX7, HLA-C, PINX1, BTN3A2, KLHL26, H2BC15, SLC17A3, H2AC14, HLA-B, CALD1, BTN2A1, WT1, H1-5, OR2J1, PRDM6, DUSP6, H4C13, HMGN4

Column: 41467_2022_30921_MOESM7_ESM.xlsx-umbilical-GENE; 41467_2022_30921_MOESM7_ESM.xlsx-umbilical-SYMBOL
Caption: the largest numbers observed for inguinal hernia and the two combined groups (Supplementary Data **4**)  Supplementary Data 4
Genes (10): EFEMP1, STK3, PLAC1, C1QTNF7, BCL2L11, ADAMTS5, BCL2, CALD1, RAC1, CDK5RAP3

Column: 41467_2022_30921_MOESM7_ESM.xlsx-any_hernia-GENE
Caption: the largest numbers observed for inguinal hernia and the two combined groups (Supplementary Data **4**)  Supplementary Data 4
Genes (87): ZNHIT6, SFTA2, GPX6, PLAC1, EIF3M, EFEMP1, H1-5, CIMIP7, LTBP4, ZNF165, BMP4, TRIM31, MIA3, ZKSCAN4, HMGN4, EBF2, ADCY3, BMP5, GDF5, MSH5, H1-1, TMEM270, ZKSCAN3, CDSN, HLA-A, TRIM39, PGBD1, ABT1, OR2B2, ZNF322, AAGAB, LSM2, TRIM26, COL8A1, PSORS1C1, HFE, AIG1, THBS2, SLC17A3, C6orf15, H2BC13, OR2J1, H2BC4, POU5F1, BTN3A3, UQCC1, BTN3A2, ADAMTS16, DUSP6, ZFP57, PRSS16, PNPT1, SRPX, ZKSCAN8, ZSCAN12, UBQLN4, H2BC15, MUCL3, SLC17A4, SLC17A2, ZSCAN23, CFAP36, SSR2, VARS1, HLA-C, BTN1A1, BTN2A1, ZSCAN16, VWA7, WT1, ADAMTS6, TRIM27, EBF1, HLA-B, SCAND3, POM121L2, MSRB3, ELN, ERC2, H3C12, TRIM38, HLA-DRA, COL24A1, ZSCAN9, SLC17A1, ZSCAN31, CCDC73

Column: 41467_2022_30921_MOESM7_ESM.xlsx-any_hernia-SYMBOL
Caption: the largest numbers observed for inguinal hernia and the two combined groups (Supplementary Data **4**)  Supplementary Data 4
Genes (93): LSM2, H3C11, TRIM27, WT1, ZKSCAN4, H3C12, H3C3, HLA-C, SCAND3, ADAMTS16, HFE, H2AC14, COL24A1, TRIM38, UBQLN4, VWA7, POM121L2, SSR2, ZNHIT6, H4C1, BTN2A1, VARS1, HLA-A, DUSP6, POU5F1, ZSCAN23, OR2B2, H4C13, ZKSCAN8, EBF1, LTBP4, HLA-DRA, ZNF322, ZFP57, ZSCAN12, ZSCAN31, TRIM26, HMGN4, SLC17A4, CIMIP7, MIA3, H2BC13, ZSCAN16, ELN, PRSS16, UQCC1, MSH5, THBS2, H1-5, EBF2, CDSN, AIG1, ADCY3, TRIM39, ABT1, BTN1A1, BMP4, GPX6, EIF3M, HLA-B, ERC2, PPP4R3B, CCDC73, PLAC1, BMP5, ZNF165, PNPT1, EFEMP1, PGBD1, GDF5, OR2J1, BTN3A3, TRIM31, SRPX, ADAMTS6, H1-1, SFTA2, C6orf15, ZKSCAN3, H2AC16, SLC17A2, CFAP36, MUCL3, MSRB3, TMEM270, ZSCAN9, COL8A1, SLC17A1, AAGAB, H2BC15, PSORS1C1, BTN3A2, SLC17A3

Column: 41467_2022_30921_MOESM7_ESM.xlsx-any_hernia_excl_diaphragm-GENE
Caption: the largest numbers observed for inguinal hernia and the two combined groups (Supplementary Data **4**)  Supplementary Data 4
Genes (112): AIG1, TRIM26, CWC27, ZSCAN31, SLC17A3, OR2B2, ADAMTS6, RNF6, IHO1, DHODH, THBS2, SRPX, BTN2A1, USP4, ASH1L, MAPK8IP3, ARIH2, CENPO, MSH5, TRIM39, SMAD3, P4HTM, TRIM27, ZFP57, CDCA2, LSM2, POU5F1, BNC2, PLAC1, EFEMP1, RXFP2, CLIC1, ZSCAN9, TRIM38, SCAND3, TRIM31, VWA7, ADAMTS16, UBE2W, ZSCAN12, WT1, ZKSCAN3, RREB1, SSR2, EIF3M, ZKSCAN4, MOV10, JPT2, C6orf15, MLLT10, KCTD9, ZNF322, HLA-B, PGBD1, RHOA, POM121L2, ERC2, PITX1, USP19, H3C12, BTN3A2, SLC17A4, BMP4, HIBADH, LYPLAL1, ZSCAN16, BMP5, UBQLN4, CRAMP1, HFE, QRICH1, EYA4, LTBP4, SLC25A20, PRKAR2A, PRRG4, ZNF165, ELN, IFT140, HMGN4, ABT1, TMEM204, JMJD1C, CDSN, CCDC71, MIA3, SLC17A2, EBF2, CDHR4, UBE2V2, ADCY3, FAM177B, CIMIP7, SLC17A1, BSN, ITIH1, STAU2, SPTBN1, AAGAB, PSORS1C1, H1-5, H2BC13, COL8A1, OR5V1, ZKSCAN8, PRKDC, PNPT1, BTN1A1, CFAP36, H2BC15, CCDC73, CHRDL1

Column: 41467_2022_30921_MOESM7_ESM.xlsx-any_hernia_excl_diaphragm-SYMBOL
Caption: the largest numbers observed for inguinal hernia and the two combined groups (Supplementary Data **4**)  Supplementary Data 4
Genes (119): UBE2V2, CDHR4, BTN2A1, CWC27, SLC17A1, SLC25A20, SMAD3, SLC17A2, UBQLN4, ZSCAN12, TRIM39, ADCY3, ZSCAN16, H2AC16, IFT140, ZKSCAN8, PNPT1, LYPLAL1, STAU2, RREB1, ADAMTS16, ERC2, ELN, BNC2, ZNF165, DHODH, TRIM31, MOV10, P4HTM, ASH1L, HMGN4, ARIH2, H4C1, THBS2, FAM177B, TRIM27, SSR2, AIG1, HIBADH, ZKSCAN4, BMP5, ABT1, CCDC71, BSN, LSM2, H1-5, TSPAN7, H3C12, CIMIP7, CHRDL1, C6orf15, USP19, CRAMP1, AAGAB, CENPO, MAPK8IP3, SLC17A3, H3C11, ZSCAN31, SRPX, EIF3M, EYA4, OR2B2, PLAC1, CDCA2, PSORS1C1, CFAP36, MSH5, UBE2W, SPTBN1, TRIM38, H4C13, CDSN, PRKDC, PITX1, JMJD1C, QRICH1, IHO1, ZNF322, VWA7, RXFP2, WT1, EFEMP1, POU5F1, CLIC1, PPP4R3B, ADAMTS6, USP4, TMEM204, PRKAR2A, ZFP57, LTBP4, OR5V1, HFE, MLLT10, CCDC73, ZKSCAN3, PRRG4, SCAND3, COL8A1, MIA3, PGBD1, H2AC14, HLA-B, H2BC15, ITIH1, BMP4, RHOA, H2BC13, BTN3A2, SLC17A4, POM121L2, H3C3, RNF6, EBF2, TRIM26, ZSCAN9, KCTD9, BTN1A1

Column: 41467_2022_30921_MOESM8_ESM.xlsx-GENES_inguinal-Ensembl_gene_ID; 41467_2022_30921_MOESM8_ESM.xlsx-Gene_Network_results_inguinal-Ensembl_gene_ID
Caption: the seven analyzed phenotypes based on the associated variants with P < 1 × 10−**5**  Supplementary Data 5
Genes (165): TAT, CAV2, SMAD7, CDCA2, C1QTNF4, CDH11, NDUFS3, LOX, PDE12, ERC2, COL24A1, MAP2K4, CMSS1, ACP2, DPF3, AGXT, HP, ICE1, MECOM, SHKBP1, ADCY3, GATA4, RTN4, ZFP36L2, SLMAP, ZNF821, B4GALNT3, PHLPP2, ELN, EFR3B, KBTBD4, VAC14, BMP7, EIF3M, MAB21L4, RPS27A, LYPLAL1, CFAP36, CLEC16A, CCDC66, CLHC1, CALB2, PRKCE, TLK2, ARF4, KMT2C, RREB1, THBS2, PMFBP1, THADA, KCTD9, TWIST2, LMCD1, YTHDC2, SPSB1, LIMK1, HAND2, MYBPC3, CELF1, MSRB3, CSGALNACT2, PITX1, RUNX2, TELO2, ANKFN1, PRRG4, CCDC88A, DOCK5, SLC39A13, BMP2, NEIL2, IFT140, STAU2, HMCN2, DNAH12, HYDIN, NUP160, GPR45, AGBL2, PATJ, TMEM270, PSMC3, DENND1A, RXFP2, SPI1, SPTBN1, AIG1, ATXN1L, ZNF717, RNF112, CENPO, CCDC85A, RET, TASOR, CMTR2, NCOA1, ARHGEF3, PNPT1, WNT5A, IST1, PTPMT1, FILIP1L, ACTRT2, RRP15, ZNF615, SPATA12, TXNL4B, GPX7, IL17RD, WT1, SHISAL2A, GNRH1, DHODH, MCC, PROK2, RAPSN, DNAJC27, FNBP4, SREK1IP1, TMEM204, ZNF438, FBLN2, MTIF2, SRFBP1, DDB2, ZNHIT6, LTBP1, NR1H3, ZNF350, COL8A1, DENND6A, AP1G1, CHST4, SACK1B, ZNF613, BMP5, KDM4C, MADD, DHX38, ADAMTSL3, TGFB2, CDKN3, PTPRJ, CRISPLD2, LTBP4, ROBO2, RASGEF1A, MFAP4, ADAMTS6, ZNF19, CWC27, SEMA3A, TSSK1B, DMRT2, ADAMTS16, BNC2, EFEMP1, SMAD3, HMGA2, ZNF23, MARVELD3, PTRHD1, EBF2, MTCH2, ZNF614

Column: 41467_2022_30921_MOESM8_ESM.xlsx-GENES_inguinal-Gene_symbol; 41467_2022_30921_MOESM8_ESM.xlsx-Gene_Network_results_inguinal-GN_gene_name; 41467_2022_30921_MOESM8_ESM.xlsx-Gene_Network_results_inguinal-Gene_symbol
Caption: the seven analyzed phenotypes based on the associated variants with P < 1 × 10−**5**  Supplementary Data 5
Genes (167): PPP4R3B, HAND2, DENND6A, MAB21L4, THBS2, KDM4C, LIMK1, PMFBP1, SLC39A13, CMTR2, TWIST2, GPR45, BMP2, VAC14, KMT2C, SREK1IP1, DDB2, AIG1, PROK2, EIF3M, CLHC1, CLEC16A, PTRHD1, PRKCE, TGFB2, MCC, IST1, DMRT2, DNAH12, GATA4, ELN, ADCY3, CENPO, PHLPP2, MECOM, ICE1, CDCA2, ZNF717, PTPRJ, BMP5, CCDC66, ZNF23, FILIP1L, PATJ, ZNF19, AP1G1, ADAMTS6, HYDIN, PTPMT1, SHKBP1, MYBPC3, ROBO2, RUNX2, RAPSN, SPSB1, COL8A1, CFAP36, STAU2, NCOA1, WT1, ARF4, IL17RD, PNPT1, CALB2, TMEM204, DENND1A, CCDC85A, UHRF1, PDE12, DNAJC27, TSSK1B, ERC2, ATXN1L, GNRH1, RPS27A, MFAP4, NEIL2, TXNL4B, KCTD9, TLK2, MAP2K4, TAT, ZNF614, RRP15, RASGEF1A, RET, ZNHIT6, IFT140, TMEM270, KBTBD4, SPI1, DHX38, BNC2, ACTRT2, PITX1, NUP160, ANKFN1, MTCH2, TELO2, HP, BMP7, LYPLAL1, DHODH, EFR3B, ZNF821, CDKN3, LMCD1, CHST4, SPTBN1, C1QTNF4, B4GALNT3, ZFP36L2, GPX7, AGXT, ZNF613, NDUFS3, ADAMTS16, HMGA2, AGBL2, SACK1B, SRFBP1, CWC27, SHISAL2A, THADA, EFEMP1, FNBP4, COL24A1, NR1H3, MTIF2, LTBP1, FBLN2, SMAD3, MARVELD3, RREB1, PSMC3, TASOR, EBF2, HMCN2, SEMA3A, RXFP2, CMSS1, CCDC88A, LOX, CAV2, PRRG4, CDH11, ZNF438, SLMAP, CELF1, SMAD7, MADD, SPATA12, CSGALNACT2, RTN4, MSRB3, ACP2, DOCK5, ADAMTSL3, RNF112, ARHGEF3, ZNF615, WNT5A, DPF3, LTBP4, ZNF350, YTHDC2, CRISPLD2

Column: 41467_2022_30921_MOESM8_ESM.xlsx-GENES_diaphragmatic-Ensembl_gene_ID
Caption: the seven analyzed phenotypes based on the associated variants with P < 1 × 10−**5**  Supplementary Data 5
Genes (67): RRP15, FAF1, TGFB2, GPC6, DUSP6, SCG3, KRTAP19-1, EYA2, PTHLH, PINX1, NICOL1, CRTC1, ETAA1, FOXP1, ICE1, MFHAS1, PLEKHA5, XKR6, SOX7, ADGRB3, SH3BP2, KLHL26, POLN, NEK7, PAX2, RBFOX1, APOB, CDKN2C, CALD1, C8orf74, HAUS3, CCDC12, KCNAB1, TPPP, TNIP2, HS1BP3, DMRTA2, SSR3, SLC35B3, ASPNAT, PNPT1, KRTAP19-3, PRDM6, OAF, FAM193A, SLC9A3, LIFR, RNF4, UQCC1, GDF5, CTNND2, REX1BD, CRLF1, MXD4, SNTB1, CFAP36, CEP72, ZFYVE28, TMEM59L, DMXL2, EFEMP1, NELFA, RP1L1, ELN, PTH1R, ERC2, AKNA

Column: 41467_2022_30921_MOESM8_ESM.xlsx-GENES_diaphragmatic-Gene_symbol
Caption: the seven analyzed phenotypes based on the associated variants with P < 1 × 10−**5**  Supplementary Data 5
Genes (68): ADGRB3, OAF, KLHL26, PTH1R, CRLF1, NICOL1, PLEKHA5, MFHAS1, CFAP36, XKR6, RNF4, TNIP2, DUSP6, ELN, TMEM59L, KCNAB1, ERC2, PAX2, ASPNAT, PNPT1, RP1L1, KRTAP19-1, PPP4R3B, FAF1, SLC9A3, SCG3, SLC35B3, DMRTA2, EFEMP1, GPC6, REX1BD, PTHLH, C8orf74, UQCC1, AKNA, GDF5, PRDM6, CEP72, NEK7, NELFA, APOB, CTNND2, PINX1, SNTB1, EYA2, ZFYVE28, HAUS3, FAM193A, RRP15, TPPP, MXD4, SOX7, LIFR, SH3BP2, HS1BP3, SSR3, CDKN2C, CCDC12, CRTC1, POLN, KRTAP19-3, TGFB2, FOXP1, ETAA1, ICE1, CALD1, DMXL2, RBFOX1

Column: 41467_2022_30921_MOESM8_ESM.xlsx-GENES_umbilical-Ensembl_gene_ID
Caption: the seven analyzed phenotypes based on the associated variants with P < 1 × 10−**5**  Supplementary Data 5
Genes (64): CDH11, BABAM2, TCF21, THRB, RAC1, CPTP, MRPL20, INTS11, B4GALNT3, PRR15L, CSRP2, AURKAIP1, FBLN1, SH3GL3, BCL2L11, DAGLB, UBE2J2, PASK, WRAP53, BLCAP, ANO7, CDK5RAP3, MXRA8, H6PD, NFE2L1, FMN1, LYPLAL1, RIBC2, SCNN1D, NAV3, OSR2, EFEMP1, PUSL1, SP2, CALD1, SNX11, COPZ2, HOXB1, VPS13B, TP53, STK3, KCNS2, CBX1, BCL2, TGFB2, HOXB2, SMOX, ANKRD55, NOG, ACOXL, PNPO, DVL1, SKAP1, LINC02798, C1QTNF7, EYA4, CCNL2, CYP11A1, SLC30A10, ZDHHC17, CCDC33, ACAP3, HOXB3, PPP1R7

Column: 41467_2022_30921_MOESM8_ESM.xlsx-GENES_umbilical-Gene_symbol
Caption: the seven analyzed phenotypes based on the associated variants with P < 1 × 10−**5**  Supplementary Data 5
Genes (63): PNPO, TGFB2, CCNL2, VPS13B, STK3, DVL1, PASK, BCL2L11, DAGLB, EFEMP1, AURKAIP1, ZDHHC17, B4GALNT3, NOG, BABAM2, OSR2, PRR15L, RAC1, KCNS2, H6PD, UBE2J2, SLC30A10, PPP1R7, HOXB3, LYPLAL1, TP53, SMOX, EYA4, CDK5RAP3, SP2, THRB, CSRP2, CYP11A1, ANO7, HOXB1, MRPL20, CBX1, HOXB2, INTS11, BLCAP, WRAP53, C1QTNF7, CALD1, ACAP3, COPZ2, PUSL1, ANKRD55, SH3GL3, FBLN1, TCF21, SKAP1, RIBC2, SCNN1D, SNX11, MXRA8, NAV3, BCL2, ACOXL, NFE2L1, CDH11, FMN1, CCDC33, CPTP

Column: 41467_2022_30921_MOESM8_ESM.xlsx-GENES_femoral-Ensembl_gene_ID; 41467_2022_30921_MOESM8_ESM.xlsx-GENES_femoral-Gene_symbol
Caption: the seven analyzed phenotypes based on the associated variants with P < 1 × 10−**5**  Supplementary Data 5
Genes (33): ARHGAP1, MYBPC1, TFCP2L1, FHIT, DDB2, RAG2, NSUN7, EFEMP1, F2, ATG13, WHRN, LTBP1, TOX3, NOX3, LRP4, FOXL1, CBX4, LYPLAL1, CHRM4, FAT3, PACSIN3, BMAL2, AMBRA1, ZNF408, ARFGAP2, CKAP5, CDH13, NOVA1, DGKZ, HARBI1, SDC2, CREB3L1, CSTPP1

Column: 41467_2022_30921_MOESM8_ESM.xlsx-GENES_ventral-Ensembl_gene_ID; 41467_2022_30921_MOESM8_ESM.xlsx-GENES_ventral-Gene_symbol
Caption: the seven analyzed phenotypes based on the associated variants with P < 1 × 10−**5**  Supplementary Data 5
Genes (35): ROBO2, PCSK5, CWC27, STRA6, ZNF385D, PDE4D, AIG1, VLDLR, ICE1, NFIX, WDR27, HAND2, ERMARD, DYSF, POLR2K, AKT1, WT1, DMRT2, ISLR, CACNA1E, ZPLD1, ALPK1, KLF12, RNF19A, FSTL1, EFEMP1, PHF10, MRPL15, FBXO43, C6orf120, SPAG1, C10orf67, ZBTB42, RGS22, DYNLT2

Column: 41467_2022_30921_MOESM8_ESM.xlsx-GENES_any_hernia-Ensembl_gene_ID
Caption: the seven analyzed phenotypes based on the associated variants with P < 1 × 10−**5**  Supplementary Data 5
Genes (130): MUC13, ASPNAT, ZNF438, SMAD3, AAGAB, HAUS3, MAP2K4, TYW5, SYT11, ADAMTS16, ERC2, PNPT1, KY, BCL2, SLC22A3, THADA, EML6, CALB2, EBF2, APOB, DMRTA2, MAIP1, HAND2, LTBP4, SLMAP, SMARCAL1, LMX1B, C2orf69, LIMK1, RNF4, CALD1, MLLT10, AIDA, GDF5, SACK1B, BROX, TBC1D23, MCC, COL24A1, THBS2, SMURF2, CCDC33, CDKN2C, FAM193A, LYPLAL1, MSRB3, ADAMTS6, ELN, MFAP4, EFEMP1, FBLN2, PDE12, RNF112, HMCN2, MXD4, ANAPC13, RIT1, TWIST2, NICOL1, DNAH12, CRISPLD2, CMSS1, ZFYVE28, SPTBN1, CWC27, ARHGEF2, HS1BP3, ZNHIT6, LPA, BMP6, EPHB1, CMTR2, SSR2, CLDN3, FOXP1, FAF1, ICE1, UBQLN4, ZFP36L2, VCAN, DUSP6, POLN, FIP1L1, MCPH1, RREB1, TNIP2, CYP11A1, MIA3, SPSB1, ADCY3, CEP63, CSRP2, EIF3M, IQCH, ITGB5, CLDN4, RRP15, DNAJC1, DENND6A, CHIC2, MSX1, TMEM270, SHKBP1, CRTC1, LTBP1, METTL27, DMRT2, SPATS2L, ABHD11, ARF4, CAMKMT, FILIP1L, FAM177B, WT1, KHDC4, ENPP2, UQCC1, COL8A1, AFF3, PALLD, PRKCE, SH3BP2, TGFB2, SKIDA1, YTHDC2, TSSK1B, AIG1, ADGRB3, NELFA, HYDIN

Column: 41467_2022_30921_MOESM8_ESM.xlsx-GENES_any_hernia-Gene_symbol
Caption: the seven analyzed phenotypes based on the associated variants with P < 1 × 10−**5**  Supplementary Data 5
Genes (129): ZNF438, CALD1, DMRT2, WT1, GDF5, UBQLN4, BROX, MCPH1, MSX1, LTBP4, FILIP1L, TWIST2, TNIP2, TYW5, AAGAB, ADAMTS6, PDE12, YTHDC2, ZFYVE28, FOXP1, THADA, ELN, BMP6, LIMK1, SACK1B, HAND2, APOB, ABHD11, EFEMP1, EPHB1, SLMAP, BCL2, SLC22A3, EML6, MXD4, ERC2, ITGB5, VCAN, CHIC2, TBC1D23, RIT1, MLLT10, IQCH, POLN, HS1BP3, LPA, CMTR2, SPSB1, CYP11A1, CRISPLD2, CLDN3, COL8A1, RNF4, PRKCE, NELFA, DENND6A, LTBP1, MIA3, HMCN2, CRTC1, ZFP36L2, ANAPC13, HAUS3, LYPLAL1, ENPP2, ASPNAT, AIG1, AIDA, ARF4, KHDC4, FAM177B, ADAMTS16, NICOL1, HYDIN, PNPT1, TMEM270, CWC27, RRP15, FBLN2, ADGRB3, MSRB3, ZNHIT6, TSSK1B, SMAD3, KY, UQCC1, FAF1, SPATS2L, SMURF2, AFF3, MFAP4, MAP2K4, CCDC33, LMX1B, MUC13, DMRTA2, SMARCAL1, COL24A1, RNF112, PALLD, SKIDA1, CSRP2, TGFB2, MCC, C2orf69, RREB1, DUSP6, SHKBP1, EIF3M, FAM193A, CALB2, DNAJC1, DNAH12, ADCY3, CDKN2C, SPTBN1, ARHGEF2, CLDN4, METTL27, THBS2, CMSS1, ICE1, SH3BP2, CAMKMT, SYT11, CEP63, FIP1L1, SSR2, EBF2

Column: 41467_2022_30921_MOESM8_ESM.xlsx-GENES_any_hernia_excl_diaphr-Ensembl_gene_ID
Caption: the seven analyzed phenotypes based on the associated variants with P < 1 × 10−**5**  Supplementary Data 5
Genes (236): GLT8D1, RPRD2, ERC2, CEBPD, TWF2, IFT140, ZNHIT6, RNF112, MFAP4, KIAA1328, ROBO2, PPM1J, ADAMTSL4, STAB1, CTSK, CRIM1, EBF2, CLDN3, ZNF717, MCC, CLEC16A, TRIM23, MOV10, PPM1M, TMEM270, WDCP, TASOR, PDE12, CFAP36, ECM1, H6PD, ACTRT2, RBBP5, SLMAP, MSANTD1, DNAH12, SLC29A2, SPIDR, CTSS, HHIPL2, CWC27, TOMM70, ITIH3, CEP63, CERS2, TRAPPC13, DNAJC27, ARNT, HTT, BRMS1, PRUNE1, PCBD2, KLHL29, APH1A, TMEM45A, CENPO, ERI1, CA14, PBRM1, KDM4C, ICE1, SLC75A1, ABHD11, WDR82, ZFP36L2, HMCN2, KALRN, NT5DC2, BCL2L11, PTRHD1, MAP2K4, SEMA6C, UQCC5, ADCY3, PPWD1, ADGRG7, RGS12, SHKBP1, VPS72, SSR2, SPTBN1, KHDC4, TCF21, GNRH1, KY, PRKCE, HMGA2, LYSMD4, RHOC, BAP1, C1orf54, GABPB2, YTHDC2, DOCK5, ST7L, HAND2, NOP14, TFG, SPATA12, NISCH, PRRG4, EFEMP1, DENND6A, B4GALNT3, ZNF438, TNNC1, SETDB1, TELO2, ELN, ITIH4, CCDC66, CENPK, IQCH, KCTD9, MGME1, ARHGEF3, PKDCC, AIG1, NFKBIA, GOLPH3L, TMEM204, CATSPER3, COL24A1, NUAK2, TSSK1B, THADA, METTL27, UBXN2A, THBS2, SPCS1, BNIPL, ADAMTS16, COL26A1, TBC1D23, CIART, TGFB2, CDH11, PIP5K1A, BMP7, ANAPC13, FAM177B, SHLD3, RRP15, CRISPLD2, ANXA9, BCL2, SMAD3, CDCA2, MCL1, ALX4, DMRT2, WT1, LMCD1, TPGS2, UBE2V2, IFT22, SPSB1, ADD1, SACK1B, CNTN2, TMCC2, RIN1, EPHB1, WNT2B, B4GAT1, ABI3BP, UBQLN4, DNAH1, ITGB5, WNT5A, SYT11, C1orf56, CLDN4, PHF7, PRPF3, PITX1, PNPT1, LTBP1, LTBP4, MEF2A, PASK, TIPE2, ENSA, GRK4, FBLN2, ANP32E, MCM4, DHODH, NCOA1, FILIP1L, AGXT, MLLT11, PRKDC, TARS2, SEMA3G, STAU2, ARHGEF2, NEK4, NIT2, UMPS, CD248, EIF3M, EFR3B, ADAMTS6, MINDY1, CDC42SE1, CAPZA1, AIDA, AAGAB, BMP5, GNL3, DSTYK, ARF4, ITIH1, ATAD2B, COL8A1, GLYCTK, CMSS1, HORMAD1, SMURF2, BROX, LYPLAL1, TLK2, RIT1, CSRP2, BMP4, BUB1B, MAB21L4, RREB1, MIA3, LIMK1, RXFP2, IL17RD, LYSMD1, FHOD3, LNP1

Column: 41467_2022_30921_MOESM8_ESM.xlsx-GENES_any_hernia_excl_diaphr-Gene_symbol
Caption: the seven analyzed phenotypes based on the associated variants with P < 1 × 10−**5**  Supplementary Data 5
Genes (238): ECM1, MLLT11, ITIH4, NISCH, SEMA3G, PTRHD1, ACTRT2, TBC1D23, ADAMTS16, ABI3BP, EFEMP1, CENPO, MRPS21, TSSK1B, GLYCTK, TFG, BAP1, ITIH1, ZNHIT6, DSTYK, METTL27, TRAPPC13, C1orf54, SLC75A1, TMEM45A, RPRD2, UHRF1, DOCK5, DHODH, ABHD11, TMCC2, ARNT, FHOD3, AGXT, BUB1B, LMCD1, RBBP5, SPIDR, H6PD, SLMAP, TASOR, TMEM270, MCL1, HAND2, SPATA12, ADAMTS6, FAM177B, ANXA9, SMURF2, KHDC4, CENPK, CRISPLD2, PASK, SPTBN1, TRIM23, RXFP2, SSR2, KALRN, TGFB2, RIN1, RREB1, CDH11, C1orf56, GNRH1, FBLN2, IL17RD, THADA, RIT1, GOLPH3L, RHOC, LTBP1, SETDB1, PRRG4, CDCA2, MCC, SCNM1, ENSA, UBQLN4, ADGRG7, PPM1J, EFR3B, HORMAD1, DNAH12, CSRP2, PRUNE1, THBS2, ICE1, PPM1M, CLDN3, SACK1B, GLT8D1, UMPS, TWF2, IQCH, SLC29A2, BCL2, NCOA1, TLK2, KCTD9, KY, CMSS1, ST7L, TNNC1, KDM4C, EBF2, COL8A1, NUAK2, BROX, TMEM204, MAP2K4, TELO2, LYPLAL1, BRMS1, RGS12, CEP63, MSANTD1, CLEC16A, HMCN2, PKDCC, DNAJC27, ZNF717, KIAA1328, AIG1, RNF112, STAU2, LYSMD4, PRKCE, MAB21L4, PHF7, CATSPER3, NT5DC2, MINDY1, HTT, UBE2V2, RRP15, CRIM1, HHIPL2, BMP5, CAPZA1, BMP4, STAB1, CCDC66, ARHGEF2, CTSK, WNT5A, ROBO2, HMGA2, IFT140, DMRT2, BNIPL, PRPF3, MIA3, NEK4, ITGB5, MFAP4, BMP7, PITX1, FILIP1L, ITIH3, SPCS1, AIDA, VPS72, ERC2, EPHB1, CNTN2, WNT2B, BCL2L11, APH1A, ERI1, CD248, ATAD2B, ARF4, NIT2, WDR82, WT1, CA14, ADD1, LNP1, WDCP, COL26A1, B4GALNT3, PPP4R3B, TOMM70, CIART, TCF21, CERS2, CFAP36, PDE12, GABPB2, DENND6A, PPWD1, CWC27, ALX4, SEMA6C, TPGS2, MGME1, ELN, PIP5K1A, TARS2, MCM4, LYSMD1, UBXN2A, MOV10, NFKBIA, EIF3M, KLHL29, ADAMTSL4, CTSS, PNPT1, DNAH1, IFT22, LIMK1, TIPE2, PRKDC, ZFP36L2, MEF2A, COL24A1, ADCY3, NOP14, CLDN4, SHKBP1, AAGAB, GNL3, ANP32E, GRK4, CDC42SE1, ZNF438, ARHGEF3, PBRM1, SYT11, YTHDC2, SMAD3, SPSB1, UQCC5, CEBPD, LTBP4, PCBD2, ANAPC13

Column: 41467_2022_30921_MOESM8_ESM.xlsx-Gene_Network_results_inguinal-GN_gene_id
Caption: the seven analyzed phenotypes based on the associated variants with P < 1 × 10−**5**  Supplementary Data 5
Genes (166): MADD, RASGEF1A, CAV2, CENPO, SEMA3A, PITX1, TMEM270, FBLN2, RXFP2, SPATA12, PRRG4, ATXN1L, ERC2, MAB21L4, ADAMTS16, GPR45, ARF4, NDUFS3, KDM4C, FNBP4, LIMK1, DNAJC27, SHISAL2A, LTBP4, PMFBP1, BNC2, CWC27, SHKBP1, TGFB2, DNAH12, PSMC3, TAT, CSGALNACT2, CFAP36, RPS27A, COL8A1, TMEM204, PTRHD1, BMP5, PHLPP2, PRKCE, NCOA1, ZFP36L2, SPTBN1, BMP2, THBS2, GPX7, HP, AIG1, SREK1IP1, ZNF614, RRP15, IFT140, ZNF23, CLHC1, CLEC16A, IL17RD, EFEMP1, COL24A1, EIF3M, CMTR2, ZNHIT6, KCTD9, RET, ADCY3, CALB2, STAU2, ZNF19, SMAD3, CCDC88A, DDB2, EBF2, TELO2, ACP2, KBTBD4, ROBO2, ZNF717, ZNF438, PTPRJ, BMP7, DHODH, CDKN3, MAP2K4, FILIP1L, HMCN2, LTBP1, MCC, CELF1, WNT5A, NEIL2, PDE12, AP1G1, LYPLAL1, WT1, ANKFN1, ACTRT2, AGXT, MSRB3, NR1H3, AGBL2, DOCK5, HYDIN, ELN, MARVELD3, B4GALNT3, MECOM, LOX, IST1, ZNF350, TASOR, HAND2, UHRF1, RREB1, C1QTNF4, DENND1A, EFR3B, ADAMTSL3, TSSK1B, THADA, SMAD7, GNRH1, PTPMT1, SPSB1, VAC14, PATJ, CRISPLD2, ICE1, ZNF613, NUP160, DMRT2, KMT2C, MYBPC3, PNPT1, MTCH2, TLK2, SACK1B, GATA4, RAPSN, PROK2, RNF112, RUNX2, CDH11, TXNL4B, ZNF821, CMSS1, CCDC85A, ARHGEF3, ADAMTS6, SLMAP, DHX38, CCDC66, ZNF615, MTIF2, HMGA2, RTN4, YTHDC2, DENND6A, MFAP4, CDCA2, TWIST2, SPI1, DPF3, SLC39A13, LMCD1, SRFBP1, CHST4
